Paper: PMC2770199
Gene lists read by software from the paper's tables and supplementary files (Rummagene). Names were converted to human gene symbols, whatever the organism studied; row order is not kept.

Column: v1.xml-Table_4-Gene_Symbol
Genes (9): HJURP RACGAP1 CENPA BUB1 TPX2 FOXA1 AURKB KIF2C RAD54L
